Paper: PMC10714175
Gene lists read by software from the paper's tables and supplementary files (Rummagene). Names were converted to human gene symbols, whatever the organism studied; row order is not kept.

Column: main.nxml--Gene_Symbol; main.nxml--Ensembl_Gene_ID
Caption: Table 3, with the top 20 most significant changes in gene expression shown in **Table 1**  Twenty Most Significantly Regulated Genes After FAM13B KnockdownENSG00000261150ENSG00000204634ENSG00000111906ENSG00000133392ENSG00000080493ENSG00000173991ENSG00000108551ENSG00000112584ENSG00000133065ENSG00000130234ENSG00000149575ENSG00000047634ENSG00000178104ENSG00000152422ENSG00000031003ENSG00000187193ENSG00000167767ENSG00000118729ENSG00000138449ENSG00000156171
Genes (20): FAM13B XRCC4 KRT80 CASQ2 ACE2 FAM120B SLC4A4 SLC40A1 TCAP SCML1 SCN2B DRAM2 MYH11 HDDC2 RASD1 PDE4DIP TBC1D8 MT1X EPPK1 SLC41A1

Column: mmc2.xlsx-KD_Gene_list-Supplemental_Table_3_FAM13B_knockdown_mediated_changes_in_gene_expression
Caption: altered after FAM13B KD (FDR adjusted P < 0.10, n = 3 per condition) (**Supplemental Table 3**)  Supplemental Table 3
Genes (1117): S1PR3 ZNF460 CAMK1 SH3GLB1 SMPD1 INSR ABHD2 GATAD2A ADA FBXO32 NAT1 MPV17L2 TMEM164 SDSL CA13 PGRMC2 UBE2F TBC1D9 RNF10 OCIAD2 TUBA1C PIH1D1 ANKEF1 PARP3 ZBTB37 MAP3K7CL TRMT9B THAP5 PABPC1 KITLG ACTA1 PPT1 DYNLL2 PPL PTGFRN GATC ALPK2 ZNF266 LEPR DGCR8 USP21 FGF7 AQP1 CRIP1 SRSF4 APOBEC3C EML1 USP46 KCNH2 TOGARAM1 CRYZ NFE2L1 CACNA2D1 SMARCE1 HIP1 ADAM11 SEH1L TRA2A ARRDC1 SCN2B AFF3 PEA15 GNB5 COL5A1 TRUB1 ZNF561 PDCL3 RPS24 HRC ARPC1A DIP2B CPNE1 ATP5IF1 H2AC20 NEFL CXADR ALDH1B1 STX7 ACE2 FEZ1 PCDHB14 OAT DNAJC2 SMTNL2 KCNV1 LSMEM2 RBM7 SFXN4 KLHL18 MAN1A2 LRP11 MYO6 NRBF2 MAP1LC3B CFAP68 ZNF25 UBE4B PEX19 CRTAP OSTC TRPM7 ITGA9 GALNT5 COL11A2 C3orf52 PHF21B INPP4B ZC3H14 PPM1H CARNS1 GOLGA1 CDV3 FSCN2 NRP2 TFAM RNF144B MBOAT2 CFL2 MINDY2 JMJD6 SLC47A1 TRIM9 LIMK1 GSKIP GJA1 ZNF44 RNF138 ZKSCAN4 MIS18A CTTN SELENBP1 C1S ZNF738 LYPLA1 ATOSA SNX5 JPH3 RCAN2 FAM234B OTUD4 LOC728392 NMNAT1 UTRN AHR DDX42 IFNLR1 MET FITM2 MAP2K1 COL4A1 WDR5 KAT6A MSRB3 PHACTR2 NR2C2AP ADAMTS7 OPHN1 UTP23 RPIA SENP2 NTN1 INPP5D BUD23 HEATR3 ANTXR2 ZMAT1 RND3 FNDC5 WDR1 FAXDC2 RAD18 CUX2 EDIL3 CACNA1B HMGN4 ZRSR2 KIF3B SINHCAF SLFN5 SPAG1 PGAP1 CYRIB C12orf43 CNOT11 PDGFA PLA2G12A PKIG RASAL2 OSBPL3 VIM PHC1 SEPTIN6 PIGS CCDC141 SPG21 SIK2 VWA5A CHD1L WWC1 STRBP TFDP1 SCARF1 TOMM20 POPDC3 XRCC4 STAM BHLHE41 KIAA1191 APIP ECE1 FHOD3 PIK3CA FAM131A MGAT4C ETV6 SNX24 GBA2 GCNT1 CNIH4 MAGT1 CCND1 STARD7 WWP1 CHFR ZNF544 DRAM2 RNF168 RABEPK UBE2D1 UBE2QL1 RIC1 B4GAT1 P3H3 POLR3GL ANKRD46 PTGES3 SYT7 PLEKHM3 DAGLA C19orf25 AFAP1L1 GJD2 PPTC7 BLVRA PGAM2 EMC1 NKIRAS2 SNX30 MAPKAP1 ATP2A3 UNC119B TMEM42 MFF CDK2AP2 PTBP1 PRICKLE4 TRIM47 AGL ST3GAL1 RARB BKGD EFNB3 ASRGL1 APOBEC2 STAM2 PPFIBP2 ACBD3 HR PABPN1 ABHD13 MORN2 DAZAP2 PIGA EXOSC6 TBC1D14 IRX5 ARL4A ADAM10 LMCD1 SZRD1 CYTH1 IL17RD CLDN1 APBA2 PTPN2 MAMDC4 GLOD4 NSUN4 NOP53 ZNF395 ENPP1 ZBTB18 SEMA5B ARHGDIA PLPBP PIP5K1B CORIN TSPAN11 PTMA TXNL4B KIF1A TARS1 IFT22 FAM217B CLDN12 UST PIGK RER1 TCF25 KLHDC7A CMBL VEZF1 VBP1 MAPK12 MAN1C1 SIL1 HDAC6 SLC16A7 FUS PPP1R1B ZNF286A HIVEP2 SEMA6B MRPL27 CAVIN1 GPCPD1 CEBPG ATG12 HOMER1 INPP5K STX5 VAV2 STX3 PITPNM1 SOBP CUX1 PIK3AP1 CEP104 FST TNFAIP8 GJD3 TIMM29 CARNMT1 HEATR5A BRWD1 HNRNPA0 SIGIRR SENP5 THOC5 HBEGF POLR2I NCOA2 GDF11 TRIAP1 ADAR SRL NSF KATNBL1 AAMDC NRBP2 DDB1 ERC1 KBTBD7 PLEKHG3 L3MBTL2 AP3D1 CSRP1 GPR155 NGDN YWHAG COG3 KALRN PLTP DNAJC1 UCHL5 PDPK1 ITLN1 LPIN2 OLFML2A NLGN1 ATF1 ITGA10 SELENOT VMP1 HSP90AA1 COL27A1 SNRPD1 KLHL13 COMMD6 RRBP1 PLS1 LMTK2 FOXO3 BBS1 PLGRKT THAP1 RGS6 RNF103 IDH1 TAF15 ELOVL6 EIPR1 HECW2 SLCO5A1 RPRD2 COL12A1 BMAL2 KRT80 SSBP3 GRAMD2B TLE2 ZNF511 TMEM43 EI24 PDE4DIP IARS1 PPP1R3B LXN SMUG1 BMP2K GXYLT1 YWHAQ ATXN1 FSD2 HSPB1 ZNF267 RNF130 SLC30A2 VPS13C METTL13 STAT2 TPGS2 SLC66A2 PKP2 FKTN EPDR1 RAVER2 WDR31 ECHS1 SIX4 CEMIP PTPMT1 KLHL31 SEMA6C PCDHB10 FCHSD1 MOAP1 ARHGEF25 ADGRD1 SYNPR HRH2 ESYT2 LYSMD1 BSG PPP2R2A RASD1 IK TRIM55 SKIC8 PAPPA NOL4L SNRPB NOLC1 GPC4 SLC5A1 YAP1 PPP2R5A BCAS3 LAPTM4A LOXL4 JRKL ZNF281 SUMO3 SLC17A5 SGK3 TCAP RIT1 SHISA5 TES PLEKHH3 MBNL2 FAM120B ARNT GRSF1 FADS3 HSPE1 SH3KBP1 SPTLC2 INAFM2 CCNDBP1 KBTBD8 ADSS2 POT1 RPL27A C12orf75 DCAF11 MYOZ1 LEFTY2 SHD RANBP9 VASP RPSA CPPED1 YRDC CISD2 LOXL1 DNAJC6 ICAM4 ACAA1 EIF2AK4 BCKDHA NDUFA3 ZDHHC23 GRK5 ETV3 TMEM9B OAZ2 YY1 DBT MEX3D RPS3 KCNJ5 MPP1 RNF216 SMARCD2 CNTNAP1 YWHAZ NOTCH2 DAAM2 CPEB3 TTPAL RYK ABHD17A DPP3 DDX18 TSPAN18 RPRD1A PDZD2 STAMBPL1 MTMR3 VANGL2 CDC34 C14orf180 SH3RF1 GNS SS18L1 NSUN5 GASK1B TADA2B CDKN2AIP ASNSD1 ART5 ATP2A2 PPP1R12C ACSF2 ITGA6 ANK3 CPLANE1 MTUS1 KCNC4 FAM168B WASHC4 MTERF2 RCAN3 TTL TBC1D8 NEK9 SOX9 PDE4B TBX10 FAM168A LRIG1 ERMP1 ARL2 SYT11 RIMS3 UBL3 AARS1 HSD17B12 SPTLC1 MTFMT NRAP SNX13 TCTA RNF14 APEX1 DHRS13 RAP2B ZCCHC24 SELENOI PFDN2 PDSS1 CEPT1 ERC2 MYADM SPIRE1 ARHGEF6 DOCK4 ZNF536 PCNP HSPB7 CYP46A1 ESRP1 HERC6 RAB18 SIRT7 TXNIP STEEP1 POC1B NID1 TBCE PLA2G15 CENPN MTF2 ZFP36L2 FBL SPTBN5 NSMCE3 LARP4 ZBED4 DCP1A CSNK1A1 LRRC10 HBP1 ZNF106 IFNAR1 ERBB4 EXTL3 STARD3NL TDG IFIT1 ABHD4 PTAR1 DDHD2 CPSF4 KLHL7 TMEM176B MEIS2 TAGLN HOMEZ PDIA4 STK35 IL4R TIMP3 NUP62 SCML1 BIVM ERAP1 SPTSSA RAP1B ALDH6A1 BOK SLC1A4 SOAT1 MIGA1 POP7 NOMO2 WDR36 PRKAB1 ZNF785 AP1G2 LACTB SCN4B PYGB SNX10 EFHC1 UACA TTC9C ZNF334 TSPYL2 VWA7 CELF1 ANP32B SUCO TAPBP MAP1A TMX1 EHBP1L1 SPRYD3 EPOP GYG1 GATAD1 RPL39L LGALS3BP TEF GNB1 CHORDC1 RBMS1 ACER3 EPHB3 CERS4 RAB11FIP1 EMC10 ALG9 KPNA1 SLC39A9 FOXO4 ZHX1 CACNA1S SGSM2 PHF19 NME4 ARHGAP31 CNPY3 MGAT5 CAMKK2 TMEM17 SLC2A1 LTO1 PRRC2C SRSF9 ANXA9 AXIN2 HSPB8 TNRC6C RNF157 HDAC9 MACROD2 ZNF41 MYH7 PCSK7 BEX2 SYNJ1 INSIG2 FSTL1 C4orf46 BEX3 CPEB4 ECI1 CASP6 ATP11C NIF3L1 NUP93 U2AF1L4 KLHL28 IQCE PRPF19 PTP4A1 TNFRSF19 ZNRF1 RETSAT ARHGAP44 H2AZ2 LOXL3 NME5 MAP3K5 CHMP4C CD46 RAMP1 RHOQ BMP7 FBXL22 FAM50A AFF2 CHPF CUL4B DNAAF5 COBLL1 OGFOD3 IQGAP3 SLC7A1 MYADML2 MON2 CACUL1 ZNF552 PNPLA2 FBXL20 TNFRSF10D LRR1 MEX3A GATM RSU1 KLHL15 TRAF4 MEGF6 TSPAN14 NGRN BACE1 MIMS2 PLEKHB1 MT1E LRRC2 ZNF418 TERF1 SCML2 PLS3 BOD1 USP32 SHC2 R3HDM2 PDCD6 PGM2L1 SYTL3 RALGPS2 CMAS H4C8 PLEKHA7 C1orf50 LDAF1 MYO15B CAMK2D COLQ ZNF680 DYNC1LI2 CORO2B PELI1 C1orf21 ARHGAP17 CPA4 NUDT5 OSER1 MFAP4 RPRD1B SPIRE2 CDC14B HSD17B8 SPAST ODC1 TNFRSF10C IFNAR2 CPNE5 PITPNA CTSC CDO1 UMAD1 TUBB6 DNAJB4 RGS2 CACHD1 KLHL20 CDK6 COL19A1 SRP72 ANKRD6 SECISBP2 SLC30A3 MTHFD2 ZDHHC21 PTGR2 NFRKB DMPK CGNL1 EFNA1 RCOR3 SLC36A1 RAB8B PYROXD2 PCED1A EIF2S2 TMEM64 HAND1 H2BC12 MPI CLK1 WDR73 SPATA18 CPVL MOB1A SBF2 FOLR1 FNDC3B PAFAH1B2 HPS3 HDDC2 CTNND2 MICU1 PPP1R2 WASF3 ELP6 LHFPL2 IGFBP7 DTNB NSMCE2 MOCS2 SLC41A1 GOLIM4 MAN2A1 EFHD1 TLK1 HIPK2 TMOD2 ACAP2 PPAT SEMA5A PIK3IP1 FGF18 OST4 LIMCH1 H1-2 CPD CEND1 LRRC8D S100A4 PCBD2 CCND3 MYL3 STX17 ZCCHC3 RP9 TNIK CYB561 RALY P2RY14 SPOPL FSD1L ASNS ANGEL1 DUSP22 MPZL3 TXNDC16 SEPTIN8 VPS35 PLIN2 CITED2 DOK5 VPS39 IRGQ NDUFAF7 RAB2A NUP85 POLR2L HUNK SH3PXD2B PIP4K2B CDH2 PCYOX1 INTS10 ATP5F1C HSP90AB1 LIN52 RARA COQ8A EPPK1 MYH11 C1orf52 B3GALNT1 STBD1 WSB1 CHSY3 IKZF5 SLIT3 TIMM10B MINDY1 FAM135A TSPYL4 DACT3 GSTP1 PAK1IP1 TMEM144 DNAL1 NMD3 SLC16A6 NXPE3 SUSD5 MYO5B MFSD8 TEAD2 CERT1 STYX AHCY DPYSL3 MXD1 MAFG FAM13B NFKBIZ PON2 SLC1A3 SRI U2AF1 SPINT2 INTS14 ZSCAN20 FNDC4 STXBP6 GREB1 GNG7 TMEM229B MLF1 USP9X HIGD1A NT5M SLC22A17 SNRNP70 CDK18 MT1X ULK4 CCDC47 SSR3 ZNF433 MUTYH PHTF1 MAP6D1 GRID1 KIF1B ARL5B R3HDM1 FAM3A CCNB1IP1 C1orf174 STARD13 EDEM1 GLCE MSS51 GPR22 RTN4 MAGED1 SYNPO2 PARP2 ZNF260 NOMO3 DDX21 MAT2A SIRT3 BAX PDCD10 ADAMTS1 ATAD1 GET1 PIGM TCEA3 ARAP2 ALDOC GCOM1 CDK4 WWC2 TMEM170B CMTM3 XIAP TIPARP POSTN PRKAR1A URI1 PPA1 GNPTAB ITGA4 XRCC3 S100A10 TMEM106C TEX261 ILDR2 SLC40A1 GCLC ITPRIPL2 NUS1 SLC4A4 CNN1 USO1 NPHP1 HECA MTSS1 HSPD1 ARHGEF3 TKT H2BC15 SUN1 PAQR8 KIAA0825 RPL34 MPZL1 HACD3 EEF1D PRELID3B ADM CLN8 TMSB10 NME1 GALE METTL8 TUBG1 AFMID SNRPF SYNGR3 MAMDC2 PPP2R5B CCDC25 PPP1R1A EHD3 PLEKHG5 ZDHHC2 HACL1 CTSH ARPC3 MFAP5 GRIP1 MKKS FHL1 BBS4 TEAD3 HSPA4L RFK P3H4 FAM161B STS SMYD1 CCDC77 MACF1 ATF4 ZNF362 NANOS1 TNFRSF21 FAM20B IRX3 CASQ2 PAIP1 CRLF3 PRKN DPH3 RANBP17 OSBPL10 RHBDD2 H6PD BLZF1 DAZAP1 DUSP5 SFT2D1 PPP1R12B CES1

Column: mmc2.xlsx-KD_Gene_list-Unnamed_2
Caption: altered after FAM13B KD (FDR adjusted P < 0.10, n = 3 per condition) (**Supplemental Table 3**)  Supplemental Table 3
Genes (1104): NAT1 TBX10 BIVM TRAF4 SIK2 PRELID3B DIP2B KLHL13 PHACTR2 TTC9C HDAC9 R3HDM1 B4GAT1 PTBP1 PLEKHH3 MAPKAP1 CHD1L YRDC COL19A1 ACTA1 PDE4DIP FHOD3 SLC16A7 EDIL3 DNAJC6 ZNF267 SYNPO2 PAFAH1B2 CXADR LPIN2 CNTNAP1 TMEM229B SLC5A1 CEBPG RTN4 AGL MSRB3 NTN1 LOXL4 MPI KCNH2 MFSD8 C1orf50 U2AF1L4 PHF21B EMC1 MYO6 RPRD1B CPD TLK1 USP21 MEX3A EI24 RAD18 ZNF281 INAFM2 CEPT1 SNX30 WDR31 HIVEP2 GATC THOC5 TXNDC16 SLC66A2 PIGS SLC39A9 HRH2 ZBTB18 VPS39 URI1 POP7 SSBP3 PHC1 TCTA SEPTIN8 SLC22A17 RNF130 DAAM2 MSS51 PAIP1 ABHD4 R3HDM2 MAN1A2 C1orf174 GJD3 ARNT COL4A1 POT1 PDCL3 TRA2A ATOSA MINDY1 NR2C2AP SPATA18 ZCCHC24 ITGA10 TIMP3 NEFL EPPK1 STK35 SELENBP1 GLOD4 RFK OAT FAXDC2 TSPAN11 CDK4 MTHFD2 FAM120B RASAL2 MFF FBXO32 KLHL20 OTUD4 LHFPL2 MAN2A1 CRTAP FOXO3 NKIRAS2 SZRD1 GCOM1 RNF14 ADAR SPAG1 S100A10 ECHS1 EMC10 OSTC OAZ2 RCOR3 KIF3B CORO2B GJD2 HIGD1A LAPTM4A ACAA1 ERBB4 RBM7 PTGES3 ZNF544 FAM135A ERC2 KLHL31 EPHB3 GPCPD1 PRRC2C DPP3 GATAD2A CCND1 BEX3 PPP1R1B MAGED1 AXIN2 GYG1 ZNF260 PDCD10 SBF2 PLTP STARD3NL PGAP1 PAQR8 PNPLA2 PLS3 ZC3H14 GOLGA1 PDZD2 RGS6 CACHD1 ATAD1 ARAP2 MAN1C1 INSIG2 ITPRIPL2 EFHD1 TARS1 SH3GLB1 MPP1 OPHN1 DNAJB4 CACNA1B TRUB1 ST3GAL1 GDF11 XIAP VWA5A MIGA1 TRMT9B WWC2 ADAMTS1 RPL39L MTSS1 ATXN1 FAM161B PABPN1 LYSMD1 KIAA1191 YAP1 RIC1 NCOA2 SIL1 SNX5 RSU1 KCNJ5 BCKDHA BEX2 PARP3 PLA2G12A ALPK2 SCN2B ZNF41 ARRDC1 PPFIBP2 FAM168A INPP5K ZCCHC3 BSG NFRKB CDC34 LMCD1 LOC728392 FSCN2 SIRT7 CYP46A1 PIP5K1B EDEM1 CDO1 KLHL7 CNOT11 NUP85 GNB1 PITPNA POSTN RALY TFDP1 JMJD6 TRIM47 NFE2L1 ODC1 H6PD H2BC8 NFKBIZ CACUL1 FOXO4 ALDOC METTL8 RETSAT ADAMTS7 MOCS2 SLCO5A1 LRRC2 SFXN4 CYB561 TNFAIP8 TCAP UBE2QL1 TIPARP COQ8A CACNA2D1 NOTCH2 NSMCE2 BCAS3 ATG12 C12orf75 CDK2AP2 SNRPF PHF19 GRIP1 ZNF785 CRLF3 OLFML2A COLQ INPP5D ZNF433 DMPK MEIS2 NOLC1 SLFN5 GRAMD2B PPM1H DNAAF5 ZNF25 CFAP68 SPAST ABHD17A SCML2 CRIP1 MON2 MYO15B AP1G2 CTSH ZSCAN20 RHOQ SGK3 RIMS3 UBE2F SLC17A5 HBP1 MICU1 NRAP ZNF511 ANP32B LSMEM2 MACF1 TMEM43 DRAM2 MAPK12 DAZAP2 TERF1 IKZF5 CMBL MBOAT2 NME4 FCHSD1 IQCE AFF3 P3H3 MAP2K1 FBL GXYLT1 PIH1D1 EIF2AK4 GNPTAB SYT7 RAB8B NUDT5 PITPNM1 HSPD1 IFNAR2 CPA4 HNRNPA0 KATNBL1 HR MYOZ1 FAM3A HSPB7 SPG21 ZNF418 NGRN TBC1D8 VANGL2 AFAP1L1 COMMD6 MAGT1 IFNLR1 BBS1 CNIH4 HERC6 RBMS1 SELENOI RYK CCDC141 KBTBD8 THAP5 WWC1 CCNDBP1 PIGM OSBPL10 LGALS3BP ARHGEF6 KCNC4 SECISBP2 WSB1 TRPM7 UTP23 TMEM176B TKT FAM13B GLCE DBT ZNF44 VAV2 CUX1 SYT11 GRK5 SRI NSUN5 NRP2 MAFG USP32 ALDH6A1 SNX24 HECA UBL3 SLIT3 CASQ2 FKTN ZDHHC2 ACE2 PHTF1 ANGEL1 UBE2D1 CHMP4C TSPYL2 PRPF19 PYGB LIN52 PCYOX1 CACNA1S PGAM2 ARHGAP31 DYNLL2 TTPAL PLPBP SHC2 FADS3 WASHC4 CCND3 CORIN OSER1 CUX2 HIP1 ARHGEF25 LACTB AARS1 TNRC6C GBA2 CERS4 H2BC7 SMTNL2 SDSL MLF1 SLC7A1 PCDHB14 ZNF106 BACE1 RNF10 TOMM20 AHR CMAS SLC30A3 IRX5 PCNP H2AC20 STX7 ERMP1 CPEB3 MARS1 KAT6A ARHGAP17 PIK3IP1 SFT2D1 VPS13C SMUG1 XRCC4 PIK3AP1 BRWD1 PDIA4 CYRIB ECI1 FSD1L P2RY14 MIS18A GCNT1 TTL TOGARAM1 KPNA1 STYX SKIC8 PPP1R12B PLEKHA7 PDE4B USP46 EML1 KBTBD7 PON2 OST4 WDR5 ARL4A CPPED1 ARPC3 TIMM10B FNDC4 LTO1 RAB2A CGNL1 S100A4 NGDN PGRMC2 BOK WASF3 SMARCD2 RCAN3 GJA1 ATP2A3 RANBP17 TEAD2 LDAF1 TMSB10 MT1E TIMM29 DUSP5 CDC14B CCDC77 SH3RF1 MBNL2 PTP4A1 NOP53 ULK4 MET ENPP1 HBEGF TAGLN ATP2A2 UTRN PTPN2 LIMK1 ITGA9 SLC47A1 PAPPA HUNK MGAT5 MGAT4C HRC SEH1L STAT2 ASNS MPZL3 TEX261 FOLR1 TXNL4B HSP90AB1 LEFTY2 IRGQ PPT1 APIP CEP104 ARHGEF3 PDSS1 LEPR C3orf52 ARHGDIA TNFRSF10C HSD17B12 TNIK TCEA3 CDH2 NID1 FGF18 LXN DDX18 C1S MTFMT PPL SEMA5A POLR3GL MRPL27 SLC1A4 RAVER2 ABHD13 CNN1 PIGA ICAM4 RPSA IARS1 ARPC1A BAX DAZAP1 SEMA6C AAMDC RND3 CDV3 RANBP9 MT1X NUP93 INPP4B RAP2B ALDH1B1 NDUFAF7 DNAL1 FSD2 ZFP36L2 TBC1D14 BBS4 ZNF561 MYH7 SPTLC1 LRRC8D TNFRSF10D LRIG1 SNRPD1 SUCO MAMDC4 LARP4 RNF157 RCAN2 PELI1 TLE2 MXD1 AFMID H2AZ2 MAP3K7CL SNX10 CCDC25 SHD PRKAR1A HAND1 HEATR3 ERC1 CPEB4 NSUN4 SELENOT PEA15 HSPB8 EXTL3 KLHL18 TMEM144 NME1 WDR73 OGFOD3 HSP90AA1 RNF168 MTERF2 SRL DUSP22 CHSY3 APOBEC3C FITM2 TEF RARB CUL4B JRKL INSR TEAD3 THAP1 CDK6 HSPE1 TMOD2 RRBP1 ELP6 BOD1 IFIT1 TUBG1 KIF1B PKP2 EXOSC6 CDK18 MOB1A RAB11FIP1 EFNA1 ZBED4 SUMO3 ITGA6 CSRP1 RPRD1A KRT80 TCF25 SGSM2 MAP1A PTMA MKKS ATF1 GPC4 SS18L1 RNF144B ATP5IF1 RNF216 UNC119B PLIN2 CPVL ANKRD6 SELENOM PCDHB10 CMTM3 DDX42 SMARCE1 IFNAR1 CEMIP C1orf21 VBP1 COBLL1 BMAL2 YY1 ANXA9 APBA2 ZNF738 GNG7 VEZF1 SPTSSA ZNF680 H2BC12 PIK3CA GCLC ZRSR2 PLEKHM3 RPS3 USP9X EHD3 GASK1B SLC41A1 NLGN1 ADSS2 DDB1 SYNGR3 SOX9 SYNJ1 SYNPR SUSD5 DOK5 WDR1 PLGRKT BMP7 TUBA1C LIMCH1 RAP1B MIMS2 NEK9 ILDR2 SPINT2 JPH3 STX3 COG3 DACT3 MFAP5 TRIM55 IDH1 CRYZ PDGFA RASD1 L3MBTL2 ESYT2 MPV17L2 U2AF1 YWHAZ HOMER1 CENPN MEX3D TPGS2 NMNAT1 HECW2 PRKN SPTBN5 C1orf52 WDR36 STRBP BLVRA SLC4A4 STAM2 GALE NANOS1 GSTP1 WWP1 SENP2 ZNF536 S1PR3 CARNS1 UCHL5 SRSF9 CLDN12 PPP1R3B ARL2 STXBP6 STS MACROD2 EIPR1 DAGLA SPOPL ADGRD1 PYROXD2 FBXL22 HDAC6 NUS1 PPA1 TADA2B PPP1R1A PLEKHG5 NUP62 SLC2A1 KIF1A POLR2L ELOVL6 ERAP1 MAMDC2 SLC40A1 ADAM10 HPS3 DGCR8 ABHD2 NDUFA3 APOBEC2 ALG9 RP9 CAMKK2 NIF3L1 TMEM64 RNF138 FST KCNV1 TRIM9 CCDC47 MYADM CTNND2 SHISA5 EFHC1 TNFRSF21 TMEM164 SPIRE1 ACAP2 SSR3 DDX21 SRP72 OSBPL3 ZNF552 IGFBP7 SPTLC2 IFT22 ANK3 FHL1 STAM SENP5 SPRYD3 LRRC10 KALRN FEZ1 ATP11C UST MTF2 MFAP4 EHBP1L1 AFF2 YWHAG TBC1D9 RARA FAM234B CA13 ITGA4 MYADML2 ITLN1 USO1 MTUS1 ZNF460 MAP6D1 POPDC3 STARD13 CTSC ACSF2 GET1 NRBF2 PTPMT1 CNPY3 TMEM9B CDKN2AIP KLHDC7A NRBP2 FGF7 TMX1 GREB1 ZDHHC21 GPR155 NT5M PPP1R12C KLHL15 ZDHHC23 RPIA PABPC1 IL17RD ZNF286A SRSF4 SCN4B DOCK4 PGM2L1 LYPLA1 MAP1LC3B ARL5B FAM131A PARP2 ZNF334 CTTN ATP5F1C XRCC3 STAMBPL1 RPL27A MINDY2 STX5 IK FSTL1 RAMP1 CISD2 GSKIP CPNE1 VPS35 LMTK2 FAM50A RHBDD2 TUBB6 CITED2 MYO5B ZKSCAN4 SNRNP70 MEGF6 P3H4 TMEM106C ANKRD46 PTAR1 ASRGL1 SNX13 ETV3 CPNE5 CAMK1 GNB5 ECE1 GPR22 HIPK2 ZNRF1 CERT1 BMP2K RAB18 DNAJC1 ADM COL27A1 SUN1 MOAP1 ADAM11 SEMA6B TES CASP6 UBE4B YWHAQ AQP1 RGS2 PCSK7 PLEKHB1 METTL13 LRR1 VASP MPZL1 CEND1 HEATR5A FUS FBXL20 PPP2R2A PCBD2 STX17 TMEM170B CLK1 CD46 DTNB CCNB1IP1 MYH11 GOLIM4 GARS1 PDPK1 FAM168B INTS14 SCARF1 MORN2 LOXL3 RNF103 ATF4 TRIAP1 TSPAN14 APEX1 CELF1 CYTH1 DPYSL3 C4orf46 SEPTIN6 SMYD1 TMEM17 ARHGAP44 BLZF1 GALNT5 CFL2 RPS24 PDCD6 RPRD2 KIAA0825 PFDN2 CPSF4 ACER3 CAMK2D ESRP1 FAM217B ACBD3 SIRT3 EPDR1 BUD23 PEX19 C19orf25 TXNIP CHPF RIT1 ASNSD1 EIF2S2 PPTC7 CHORDC1 IQGAP3 EFNB3 CARNMT1 TSPAN18 POC1B VIM SLC1A3 HACL1 SCML1 ZBTB37 NME5 HSPB1 PTGR2 SOBP PLS1 OCIAD2 DHRS13 MAT2A ZHX1 MUTYH BKGD B3GALNT1 ANTXR2 SLC30A2 PPP2R5A SOAT1 INTS10 SYTL3 SNRPB RALGPS2 ADA PLA2G15 AHCY GATM ZMAT1 LOXL1 ETV6 ANKEF1 MAP3K5 GRID1 CAVIN1 BHLHE41 SLC16A6 FNDC5 CSNK1A1 AP3D1 STBD1 H1-2 TMEM42 HMGN4 PRKAB1 IL4R MTMR3 SH3KBP1 PIGK PTGFRN DNAJC2 CLDN1 SLC36A1 DPH3 VMP1 PLEKHG3 TNFRSF19 HDDC2 NOL4L SEMA5B SIX4 H2BC15 PCED1A HSPA4L H4C8 PAK1IP1 STEEP1 LRP11 CPLANE1 SH3PXD2B KLHL28 FAM20B SPIRE2 TFAM DCP1A KITLG GATAD1 TSPYL4 NXPE3 PKIG SIGIRR RER1 NMD3 HACD3 PPP2R5B COL12A1 IRX3 FNDC3B ZNF266 ART5 DDHD2 PPP1R2 COL5A1 ZNF395 STARD7 SMPD1 TDG DYNC1LI2 MYL3 GNS RABEPK C12orf43 PPAT RPL34 POLR2I UMAD1 GRSF1 NPHP1 DCAF11 UACA CLN8 CHFR ZNF362
